Paper: PMC11381599
Source: Rummagene, which extracts columns of genes from supplementary tables. Genes are given as human symbols even where the study used another organism, and not in the table's order.

Column: mmc3.docx-0-Genes
Genes (9): GJA5 IFITM3 APBB1IP CDK6 GBP1 CGREF1 ACTA2 GAPDH TAC4
